Paper: PMC10252925
Source: Rummagene, which extracts columns of genes from supplementary tables. Genes are given as human symbols even where the study used another organism, and not in the table's order.

Column: ijms-24-09221.pdf-0-Genes
Genes (7): FSHR, GAPDH, IL17A, IL6, P2RX1, P2RX3, TRPV1
